Paper: PMC11871282 (part 9 of 14)
Source: Rummagene, which extracts columns of genes from supplementary tables. Genes are given as human symbols even where the study used another organism, and not in the table's order.

Column: 12672_2025_1989_MOESM2_ESM.xlsx-Upregulated_RNAseq-GSE164541
Genes (1069): MTAP, PPAT, SPICE1, HAUS6, SPIN2A, DDX47, GINS3, RUNX1, CD44, DPY19L1, SRPX2, SPATA13, WDR77, GPR137C, HSP90AB1, XKRX, C11orf91, PRKDC, MELK, PCSK9, ZC3H8, ANGPTL2, MSL3B, TESMIN, CKMT2, MCM3, MEDAG, VWA2, DNTTIP1, YAE1, TRAF5, KCNJ15, ANXA3, FCGR3B, MCAM, LEF1, CACNA1C, MSX1, GABRE, CRIPTO, ZBTB35, ZNF367, LGR5, NFE2L3, RCC2, GPSM2, BZW2, KLHL29, WRNIP1, ME1, FOCAD, CYP27B1, STEAP1, AXDND1, CCL24, ABCE1, APLN, GRIN2D, CTTNBP2, ESF1, RCN2, CTSV, TRMT6, CBX3, MAD2L1, PNPT1, SNRPG, CAMSAP2, HACD3, LARS2, LMLN, XRCC2, IL20RA, NREP, LIF, KRT6B, MRE11, IL33, UBE3D, NKD1, KIFC1, SNAI1, ZNF280B, WNT2, JADE3, CENPW, HPN, IL17RB, MAGEB17, HJURP, EEF1E1, BAG3, GSPT2, ZBTB12, GLIS3, CDH3, KNSTRN, FOXQ1, ANOS1, AMIGO2, CMTM8, NFAT5, BFSP1, PPA1, DIAPH3, PRPS1, HOXB8, PCDHB14, DUOXA2, CHRDL2, DTL, ACTL6A, OSBPL3, ENOX2, BRIX1, C1orf198, SELE, HS6ST2, PAK1IP1, UTP25, TBC1D4, SRMS, PRC1, CELSR3, MCM10, RAB22A, XRN2, STIL, MRPL50, LUM, DDIT4, LMBR1, SPIN2B, HEYL, MRPL3, NALF2, SLC7A5, MAGOHB, PERP, KIF23, SSB, LRRC15, SLC25A27, TMEM158, MMP10, TACSTD2, LRP11, ERO1A, ZNF74, OBI1, TTPA, GGACT, SLC35E4, FSBP, HTATSF1, IRX2, KLHL31, DDX21, DDX10, CXCL3, C2orf15, RNF43, PCDHB10, CEP55, TPBG, PUM3, KCTD20, EEF1AKMT4-ECE2, ZNF770, SORD, TCN1, INSIG1, PTGS2, MCM8, PUS7, IER3, HOXB6, CYP39A1, ARHGEF28, MEST, NMU, PODXL, EGFL6, TEAD1, PTK7, THBS2, NAA15, ERCC6L, S100A9, TNFSF9, HOXA7, ASB9, CBX8, KRTAP5-1, ORC6, NOP2, DRP2, SDHAF3, SETD7, LY6G6F, TULP3, ADRA2C, CEP72, DHCR7, ACTN1, HAUS2, UTP4, ERICH2, ODC1, CIMIP2C, SLC5A6, MCM2, NUSAP1, E2F5, PCDHB16, LDHB, LZTS3, LEFTY1, IGFBP2, PALLD, LSAMP, RAET1L, TNFRSF11B, LRP12, KIF18A, HSPA1A, SEMA5A, CHI3L1, SYBU, CCDC86, COL3A1, SAXO5, CBLIF, RPUSD4, ATR, DSG4, INTS13, PFAS, DUSP14, FZD3, FOSL1, NKRF, BMAL2, PCP4, SLC2A12, IQGAP3, ARFGEF3, UHRF1, DSC3, CXCL11, SPINDOC, KIF3C, RPP40, AZGP1, FBXO5, SLC6A6, COL1A1, RASAL2, PMCH, SPATA12, NEBL, DUS4L, TTC7B, RCC1, NUP37, CLEC5A, PCDHGA10, KRT23, IL13RA2, LCTL, C5orf34, FKBP10, RAB36, CDK4, GLCE, NUP107, CXCR2, TSEN2, TFPI2, SPIN3, PTPN12, PRMT3, TFAP2C, TWNK, SLCO1B3-SLCO1B7, SINHCAF, DOCK9, BCOR, NUCLEOLIN, GGCT, GRHL1, TCFL5, SLC38A4, TFDP1, SMOX, PARPBP, MTCL1, MYADML2, APMAP, SLC39A10, DLGAP5, ADGRG1, FMO3, AIRIM, TASP1, WDR3, COL1A2, NUF2, TBX3, TMEM67, MTHFD1L, ERVMER34-1, ENAH, GPC4, STK36, ESM1, MSI2, ZXDB, SAPCD2, HYAL2, SMOC2, USP31, FAM131B, WNT5A, TGFB2, CEACAM6, LRP8, EXO1, TTK, CLCN4, SIGMAR1, L1TD1, KRT80, TPD52L1, GEM, ZC3HAV1L, COL12A1, TESC, CDK2, LTBP1, SSC4D, POC1B, CENPQ, CBFB, CRIPTO3, FGF18, SPNS2, COL9A3, MTBP, DDIAS, FBXL2, BUB1B, THOC3, ASPM, RHOBTB1, HSPD1, NRIP3, DPM1, ANXA5, TMA16, ACSL6, RRS1, ATP6V1E2, XPO4, ZNF697, DNAAF5, ZFP69B, CYP4X1, GPR176, CFAP97, VCAN, IFI6, DACT1, GINS4, CHSY3, ASCL2, HLCS, CKAP2L, UBFD1, CCN4, NAA20, TOX3, MYEOV, NEK11, MORC4, FGF7, SPP1, ZNF572, SLC39A6, TREM1, MTFR1, PABPC1L, FAM161A, GPX8, CFAP263, PIERCE1, NEK5, ANAPC1, PLS3, CDH11, FREM2, LRRC8E, KIF20A, FADS2, STC1, ANTXR1, STRIP2, WDR72, IFT56, APCDD1, GTF2IRD1, NELFCD, UBAP2, SACK1D, AOPEP, BLACAT1, SALL4, PAICS, NOB1, EDAR, LRRC36, PSMC2, SERTAD4, PDPN, PAIP1, CAMKMT, DKC1, CD46, BRCA2, SH3TC2, TTC9, RUVBL1, WDR43, TDRD6, MFAP3L, DNAAF11, MYCN, CCT5, UBE2C, KIF14, GTF2H3, CAD, KIF15, PXYLP1, MARS2, POGLUT2, CMSS1, CCNP, LEFTY2, ALPK3, ANO1, PRPS2, ABHD2, TSPAN5, CCDC150, USP54, INHBA, SYNCRIP, TICRR, KCNE3, CENPK, GTPBP4, SPDL1, CA9, RUBCNL, DNAJC6, ALDH1L1, UBE2T, ARRDC3, WNT11, RPIA, ALDH1B1, PCMTD2, MSH2, TDRD5, CKS2, MEX3D, CHAC1, MET, TNC, EPOP, STRA6, POU5F1B, SPTBN2, SULT2B1, POP1, DAB2, PTP4A3, FAP, CLVS1, MFAP2, FAM89A, CENPF, ITGAV, ARSJ, SPAG1, PRRX1, DNMT3B, DCTD, NAT10, SULF1, MMP14, WDHD1, ADAM12, VANGL1, SF3B3, DPH2, JPH1, ETV4, NAE1, MBIP, DPY19L4, CENPI, TRMT61B, KPNA2, QPCT, CXCL8, HES6, AADAT, CCNO, CHN1, ORC3, GRIN2B, UBD, TBC1D16, PTPRG, PLEKHG4, BICC1, ZNF391, ZBED8, C4BPA, PHLDA1, NUP93, TNS4, MMP1, COL6A3, KIAA1549, GAS1, IFITM3, STX1A, RNF183, FGFRL1, VASH2, TXNRD3, CBX2, CCZ1B, IFRD2, SGO2, RIPK2, COL11A1, ENPP5, SERPINH1, PRSS23, SFRP4, MPHOSPH10, AKAP11, PDX1, CENPA, COL4A1, EDNRA, TAF1B, LAMC2, APLF, RCBTB1, MAP3K20, OTUB2, TNFAIP6, IPO4, PTPN13, KANK1, SHCBP1, SCD, KHDRBS3, SKP2, CENPN, ITGA11, NAA16, IKBIP, PYCR1, SERPINE2, BACE2, ADAMTS2, EPHX4, CDC7, RBM12B, MSX2, MEX3A, SMAD9, SERPINB5, TOP2A, CCT8, ZFP30, PCNA, LHFPL7, DACH1, YAP1, FCN3, NUP35, LTV1, FANCB, NEK2, NETO2, ODAM, NCAPG2, DNMT1, KLK12, GRIP2, FIGNL1, GPR4, TGS1, OXGR1, FRMD5, PLA1A, PSPH, NARS2, SHANK2, DCUN1D5, LY6G6F-LY6G6D, CDC6, DDX31, NUDCD1, MTERF3, DDX18, TNFRSF12A, RHEB, HPDL, TMEM237, BMP7, CPNE7, EPDR1, CSRNP2, PCDHB13, MRPL32, GPCPD1, SPARC, PHKA1, TNFSF11, HILPDA, FJX1, LDLRAD3, KCNH8, R3HDML, SLC11A2, NUDT4B, SKIL, TRIB3, TUBB3, YEATS4, CDK1, PCDH17, MRAP, AGT, SERPINI1, MKX, FAM111B, GDF15, TRIM29, FUNDC1, GRM8, THBS4, REXO2, PLEKHB1, LIPM, DEK, KIF3A, SHH, MYC, SRXN1, PLA2G3, RAN, ANLN, PCDHB9, POLR3G, BUB1, AXIN2, SLC12A2, CSE1L, SAMD12, CCNB1, ZNF792, CHRM3, FBXO41, ZNRF3, RASSF10, MPIG6B, TPTEP2-CSNK1E, SH3BP4, CCT6A, GJC1, GPT2, CDC5L, PDGFRL, ROBO2, GVQW3, SLC22A11, PHF5A, KLHL3, IPO7, TXLNG, APIP, HDAC2, DCBLD2, ADAMTS6, NOTUM, TRIP13, RFWD3, SPIN4, SQLE, SNCAIP, CCT2, ATF7IP2, WDR12, CENPE, PLEK2, PLCB4, KIF4A, CEMIP, EFCAB7, PDGFB, ACAN, TCEAL9, NDC80, TMEM182, CEP112, RPGRIP1L, ANGPT2, ZFTA, URB2, ADAMTS9, SPOCK1, L3MBTL1, WASF1, MRPS23, LGR6, ATAD2, RLIM, KIF26B, CFAP251, SLC29A1, ZNF555, CALU, CXCR1, CSNK1E, C2CD4A, NUAK1, REPS2, COL8A1, NUP62CL, DUOX1, CDCA7, THY1, DUSP4, GRHL3, EPB41L2, DNAJA3, CUL4A, CIP2A, URB1, PKP1, CDC45, TFAP2A, NOX1, TGFBI, SP5, HOMER1, KLK11, SIM2, CDK2AP1, NPM1, MCM4, DUOX2, NME5, MTFR2, FMNL2, IGFBP7, NFXL1, GMPR, SRPK1, CD55, FSTL1, RRP15, PAX9, EVA1A, RASL11B, FOLR1, PSAT1, HS3ST3A1, RAD54B, NME1, TEX30, TAF1A, CTSK, KCNE4, GPR180, KLK10, GINS1, HOXB3, IL17D, ENC1, PJA1, GABRD, ALKAL1, PPM1H, AMPD3, COL4A2, ART3, SHISA6, GRHL2, NKD2, DUOXA1, ULBP3, ID4, ALDH4A1, NECTIN4, CFAP20DC, FERMT1, POLA1, GGH, RAB15, ECT2, SLC9B2, RCL1, LRRC34, KLHL35, LURAP1L, OIP5, LTBP2, NQO1, PALD1, AGO2, HSPA1B, ELOVL5, HELLS, GABRP, PCID2, REN, OXTR, BAG2, ABCC1, PABPC3, GRAMD1A, IFITM1, FN1, S100P, LZTS1, RANBP17, KNTC1, DSCC1, LIPG, NCAPH, ZFP36L1, UGGT2, PLA2G4D, IL17RD, LRATD2, SNTB1, PACC1, OLFML2B, GMPS, PRR19, CKAP2, AJUBA, CELSR1, SH3PXD2B, MORF4L2, FAM227A, AQP9, PDCD2L, DIO2, MATCAP2, SLC4A8, CCNI2, HDIP1, FANCF, CST1, OLA1, C2orf66, SLC7A11, LOXL2, TRIP6, TTYH3, MMP7, PXDN, HOXA9, PF4, CTPS1, SLC4A11, PDCD2, FZD6, KIF20B, ADAMTS12, RPL7L1, BMP4, FADS1, RAB31, LARGE2, PFKM, CADPS, ANKH, COL5A1, NPHS2, HIP1, STAMBPL1, VEGFA, KRT17, IQANK1, GSTCD, PGM2L1, ITGA6, SHISA2, SLC22A3, TMEM71, YEATS2, AP3M2, PRELID3A, COL5A2, H2AC25, CDKL5, NEMP1, VSNL1, MTHFD1, KRT7, LY6G6D, PCSK1, CIBAR1, HNRNPA1L2, IL23A, HCAR2, PCCA, C16orf46, CRYM, TOMM34, ZNF200, ZDHHC20, HSPE1-MOB4, CFAP298-TCP10L, ZNF503, MUC5AC, GART, HUNK, NOLC1, OGFOD1, RIOK1, UTP20, PRR16, INHBB, WDR19, IARS1, KLK6, CTHRC1, GJB4, NID2, PIGP, SOX9, SYPL1, F2RL2, HOXA11, IGFL4, CETN2, MACC1, LYAR, BEND3, GTF2E1, TPX2, CBX4, RAP2A, GAL, NIFK, LRRC37A3, TARBP1, NUFIP1, RAB23, STC2, PSMD14, UBE2Q2, FIBIN, S100A11, YY2, PLCB1, RFC3, STK38L, SGIP1, HSPH1, CHORDC1, TRIM2, ENOPH1, TPM4, PRSS22, ABCA13, GSDMA, IRX3, SLCO4A1, RACGAP1, TGIF1, XPOT, GRPR, MIPEP, HSPE1, HPRT1, UCHL3, RETNLB, HEATR3, GNL3, SLC6A14, MCM6, IL1RN, CCDC138, BYSL, MTARC1, EREG, EBPL, CXCL1, SLC2A1, WDR35, FAM241B, TIMELESS, CLDN1, DCAF13, TMEM123, ZNF443, SLC11A1, ADAM32, SNRPF, SKA3, WDR31, SLCO1B3, ARID5B, PLAA, TLX1, DPH6, POT1, CCDC74B, QTRT2, TTPAL, ZMYM2, ACSL1, SPTBN5, AURKA, TMPRSS3, ZWILCH, DBNDD1, AASDHPPT, AMOT, RBBP8, LOC105374298, PMAIP1, ARMC10, MDFI, RARG, ZNF239, OSM, PIBF1, PROX1, OTUD6B, TMTC4, SERPINE1, CDH13, KPNA3, LSM14B, ZNF77, MZT1, AFAP1, KDM5B, COL9A1, S100A8, MMP11, PLAU, IFT81, TG

Column: 12672_2025_1989_MOESM2_ESM.xlsx-Upregulated_RNAseq-GSE144259
Genes (2282): CLCN5, FGGY, STK26, FAM111B, PPIL1, CTSV, PRDX4, CFAP58, NALCN, TTBK1, LRCOL1, AKR1C8, ZFP69B, TGM2, OR2T10, LEMD1, RXFP1, NAP1L1, SINHCAF, CIBAR1, OBI1, GJB3, NTRK1, NECAB2, GAMT, KCNK15, TXLNG, FZD10, C20orf203, GBP7, E2F1, PAQR4, CPNE7, H2AC25, URB2, GINS4, TMEM269, BOK, PFKFB3, GSDMC, XKRX, TIMP3, IL6, PLA2G3, LILRA5, ARHGAP29, MYBL2, PPFIA4, FOSL1, FNDC11, TM4SF1, RUMY1, PRSS54, CGREF1, LRRC63, ERV3-1-ZNF117, CKAP2L, ADAM8, EIF4EBP1, WDR72, PABPN1L, AJUBA, RIMKLB, LZTS1, CEP55, CFI, OLR1, CPNE9, ASIC1, SERTM2, MAP7D2, GNG4, RBM41, MUC5AC, GTF3A, CCN6, MYCN, COL12A1, RNF17, VMA21, CDC25A, COMT, ALPG, MYT1L, KIF14, PCDHB16, AZGP1, NTM, DDIAS, ABCC9, CACNA1E, TIGD4, LOC105370092, RASAL1, CADPS, PCDHB9, RAD51AP2, LUM, ANOS1, CNPY1, G0S2, OTX1, LDHB, SHROOM4, PLEKHS1, B3GALNT1, SLC22A25, BOLL, SACK1D, SNX10, EBNA1BP2, AGRN, BUB1B, ALDH3B1, CSMD3, ATP6V1E2, SLC34A2, SH2D4B, VCAN, HTRA4, TRPM8, GPR84, CCDC73, DUOXA1, VWA2, CACNG5, CPNE6, KIF2C, SPINK6, ANO1, NTNG1, ALDH1B1, KRT86, SPTBN2, PDPN, SUCNR1, TRAP1, SNRPG, KIF23, AMELX, PADI1, RIMS1, AREG, MMP1, CBX8, DUSP10, TFF2, CD44, SLC17A1, TNFRSF12A, IL20RB, HCAR1, SMS, CUX2, PCDH15, COL11A1, ARID3A, ANKEF1, PPM1H, CEMIP, FAM167A, ZC3HAV1L, MCM3, YEATS4, VWA5B1, ZNF200, CLVS1, PCLAF, GABRP, PRSS21, MUC8, SPAG17, TTC16, RNFT2, FSTL4, COL8A1, ATP6V0A4, IFT81, LCTL, IRX5, ZMYND15, KIAA2012, ADAMTS2, DNAI7, LIN9, LRRC36, ABCC2, KRT35, HOXC5, NLRP2, ALPK3, HS3ST3A1, MUC16, LRIF1, DMGDH, PCMTD2, NEB, MINDY4B, TBX1, CSGALNACT1, PIWIL1, TMEM154, PRRX1, ZGRF1, DLGAP3, CST7, SHANK1, EFCAB10, KLHL23, STX1A, UGT2B15, CNTNAP2, PITX2, DNAH12, RP1L1, ETV4, CRISPLD1, CHTF18, RSPH10B2, LYPD5, NEBL, MUCL3, CLDN12, PARD6A, DNAAF19, RSPH10B, EPOP, CEBPB, RNF217, S100A5, SEPTIN3, F5, PAICS, PHF6, SLC2A1, NAA10, EBF2, METAP1D, CXCL9, CXCR1, L1TD1, GUCY1A2, TICRR, NUP62CL, SELE, PTK7, FLRT3, SPDL1, FTSJ1, HCAR3, SEMA7A, GMPR, FSBP, RFX8, E2F7, FBXO2, LOXHD1, SLCO5A1, MRPL3, KRT6B, GALNT6, SLC13A3, WNT5A, PHLDA3, NOD2, CBARP, SLC39A10, METTL1, IGF2, S100A11, TG, PYCR1, CXCL2, PRKAG3, SVOP, MXRA5, DPM1, CIMIP2C, TBX20, NEK10, TBC1D30, CCR8, SERPINE1, C5orf46, SLC2A3, HS6ST2, SYNDIG1, FCRLB, RASL10B, FOXC2, TRIB3, ANKRD31, CLEC4E, SOX9, PKD2L1, SCRN1, IFITM1, TNN, PLK5, AADAC, SIX2, SLC6A4, CCT5, PHEX, SPHK1, LOC105375434, KLHL35, FCHO1, GAPDH, CSF3R, MEX3A, COL24A1, PSPH, GAL, CIMAP3, ZNF185, TBX18, ENPEP, IL17D, HSPE1, ANTXRL, AEN, MMP7, SLC6A11, TMEM169, ELFN1, PHGDH, DNAI3, EXTL1, NXT1, IGFBP7, ANGPTL4, SMCO3, KCNT1, CYP1B1, WDR64, LOX, NLRP12, GLIPR1L1, ASB9, GLO1, KIF3C, ACAN, TIGD2, VENTX, TMEM182, ECT2, CYP4F2, SLC1A7, UNC5CL, ULBP2, NXF2, PKLR, CCDC33, ITGB8, OTUB2, TRMT6, EPHX3, ZNF556, HMCN1, NAA20, CAMK2N2, BHLHE40, POC1B-GALNT4, TDRD1, OPRD1, HTRA1, SIGMAR1, TNFRSF9, SULT2B1, ACOT12, CABP7, NEIL3, FBXO41, FERMT1, KRT14, IL11, LGR5, HAUS6, KNDC1, ARHGAP11A, SHLD1, TCN1, FGFRL1, LIPG, LRRN3, CENPI, SDR16C5, DNA2, KCND2, COL7A1, MYO3B, STK32C, INTS13, APOBEC1, CD55, NR4A2, SLITRK5, DGKI, ALLC, ACTL6A, OSCAR, RFC4, GPR85, COL6A6, KRT75, NCAPG2, C8orf34, CETN2, HPRT1, CDC7, TFAP2A, LOC105377805, CFAP300, NMB, ASIP, GTF2F2, IGFL2, ELOC, ZBTB33, FPR2, ERP27, RANBP3L, BGN, SEC16B, LOC105379417, TPRG1, ITGA2B, UPK3A, EIF2S3, PPA1, GJA5, NOP2, TTLL2, TOMM34, SYCE1, GRIN2B, ABCG8, ATP6V1F, SPATA12, GPSM2, CA9, KRT16, SCN2A, ADAMTSL2, COPRS, SLC35D3, LRRC32, DCX, OCIAD2, ONECUT3, CFAP91, CLDN2, PTP4A3, TOP2A, GSDME, TIMM9, PSMA7, GNB1L, RUNX1, CILP2, RSL1D1, SULT1C2, ANLN, DPY19L1, HTR3C, CENPA, ANO3, GJC2, NEK5, PADI4, TMEM9, PSTPIP2, ALKAL1, IGFN1, SERPINA5, TBX6, KRT32, PSAT1, IGSF1, PAX9, POLD2, GDF10, GINS2, CAD, ACSL6, HMGB3, NUDCD1, ABCA13, ABCA4, GPT2, SPINK4, SFR1, ISLR, NPM1, LOC105373989, FHL3, NUP155, SESTD1, PHKA1, LSAMP, FLVCR1, SLC5A6, UBE2T, REEP6, SHC3, AK7, PKP1, NR0B2, RASGEF1C, HABP2, MACC1, USP17L15, ORC6, HAP1, FAP, ST8SIA6, CHAF1B, CH25H, GDPD5, CDH16, PPP1R1C, CSTA, SIX4, POLR1F, ARL9, LOC107987004, PERM1, DMKN, TESC, SERPINA4, VSNL1, NPR3, GRM8, PNLDC1, REG4, DUSP14, CLCN4, ADGRL4, CEP19, LRATD2, ISM1, LAGE3, SMOC2, EREG, WIF1, CCDC40, MZT1, CORIN, PIERCE1, RHPN1, ZIC5, SPRED3, ZCCHC12, FADS6, SYT16, IPO5, ONECUT2, ANXA8L1, HEPACAM, ALDH3A1, CPA4, TULP1, CIT, PMEPA1, CNBD2, GJB4, TRIM54, GPCPD1, PIK3C2G, MPP3, MROH9, ARL4C, ZFTA, PHLDA1, ABCG4, CCDC122, USP27X, KRT37, CENPK, DBNDD1, SLC14A2, ELF5, DYRK3, GRIN2D, TAFA5, OR13H1, SCML1, WNT10A, CENPE, AGBL1, CNDP1, RSPO4, NTRK2, INPP4B, SNAI1, ALDH8A1, PBK, IL4I1, FCGR1A, NONO, PCNA, FBXW10B, CRLS1, COMP, PNPT1, CENPF, DBN1, EFNA3, E2F6, H3C12, KNSTRN, TNFAIP6, SCEL, ANO4, CCN4, CELF5, RPS7, RRH, CLDN10, LEP, TEX30, HOGA1, STK31, MZT2A, LRAT, KHK, IGF2BP3, TRIM7, CTXND1, RTN4R, RFXAP, TMEM52, INHBA, PATE2, GGN, GRINA, ERCC6L, CREB5, FOXJ1, LYAR, ABLIM2, NKD1, UTP4, PLK2, FAM216B, CAVIN3, PCDHB10, RNASEH2A, C1GALT1C1, BLACAT1, DNAAF3, FBXO39, TTK, SP5, KIAA1549, HYAL1, TBX15, DEFA6, CFAP20DC, ATP2B3, SPACDR, FASN, SLC4A1, MELK, CCNA2, DRP2, PLK4, GEMIN8, MST1, AQP3, HACD3, UTP20, SACK1A, TRIM71, TEAD4, CAVIN4, GOLGA6L2, AXIN2, CLDN18, CHORDC1, IPO7, ANXA10, MAGEE1, EIF5A2, TPX2, HGF, HOMER1, AP1S3, CLSPN, FZD3, RIPK2, CDH6, SPSB4, TNFSF15, LOXL2, TIMP1, CNIH3, TRNP1, CYP3A43, CYP2F1, TAB3, NOX4, MKRN3, ZNF281, SHCBP1, GPRC5A, ANGPT4, USH2A, SLC19A1, AQP6, IARS1, TOMM5, S1PR5, PRRX2, COLEC10, ANXA1, MPO, CCDC62, ANXA2, DEPDC1, TRIB2, THBS2, ZP3, ASB4, C1orf198, SLC6A1, SPP1, SAPCD2, MMP3, SYT6, COL5A2, PCDH17, NDP, SRCIN1, TTC23L, SHH, CDH2, DNAH2, OSM, CD1A, ZDHHC9, LOC100129098, LAPTM4B, JADE3, PUM3, TMC1, ERC2, ACBD7, ANTXR1, TRIP13, IMPDH1, DSG1, GPR158, FADS2, NPAP1, AARS1, MBTPS2, NALF1, GRB10, DUOX2, AADACL2, KCNJ15, TKT, C1QTNF5, COL1A1, UBD, ODAD2, FREM1, ST8SIA2, FOXS1, MROH6, GABRE, EPHB1, NKD2, AHNAK2, OSBPL3, DHRS2, BFSP1, MMS22L, SLC38A5, CD70, SLC4A3, NUFIP1, LDHA, ESRRB, CDSN, SLC12A1, GOLGA6L24, MAP3K20, IRAK2, NPHP1, EXO1, SERPINB5, KDR, CDC6, EMX1, ODAM, SH3TC2, BCAT1, GTPBP4, FAM241B, MYOM3, TENM1, CPXM1, RAN, PABPC4L, GARS1, FNDC1, EVA1A, PTGES, CFAP45, CTNNAL1, KRTAP10-11, CD276, GAS2, STPG4, DCDC2, H1-1, ZNF449, DIS3, TMEM52B, KIZ, NETO1, HAPLN2, SNRPB2, KIAA1958, FRMPD1, PPAT, AKAP12, RPGRIP1L, LOC102724877, SYT12, PITX1, TH, RAB40A, CKAP2, PADI3, ZNF280C, ARHGDIG, SIAH3, GFAP, ART4, RPS4X, ATAD5, IL1B, IGLON5, CFAP263, BLM, XPOT, PIR, SLC7A1, NCAPG, CFAP47, LRRC74A, IQUB, NCAPH, C7orf57, HAS3, LRRC43, C2CD4B, IER5L, PSMG1, C4BPB, PLEKHG4, HOXC8, THEM6, CD47, SLC11A1, ZP2, FUT1, GALNTL6, S100A8, HMGA1, TNNT2, WDR43, CPNE4, ETV7, DRC1, KPNA7, GYG2, MFAP2, CCDC85B, ADAMTS6, NME1, PPP1R1A, RUMY4, LY6G6F-LY6G6D, ZNF486, RASGRF2, INHBB, TMEM132E, KLHL31, MALSU1, MDFI, CD46, KCP, DSC3, SEC14L4, GLA, PRSS33, PJA1, RHBDL3, DRD1, P4HA3, CENPH, TMEM237, IL1RN, ABHD2, FANCD2OS, ST3GAL1, FIGNL1, ACMSD, RP1, CATSPERT, ADRA2C, GRK7, INSRR, DSCC1, SGO1, MIF, YY2, SLC9B2, SERPINB2, APOE, MAK16, CXCL8, CCNO, PLAAT3, RDH10, HAPLN3, EGR3, PLEKHA8, GRAMD1B, STYXL2, STEAP1, PRMT3, NALF2, GPR78, EDAR, OR2T11, PPM1N, MOCOS, EPDR1, PODXL, GUCY1B1, SNTB1, FOXM1, POLR1E, CRYZL2P-SEC16B, DIO3, ZNF578, ROBO2, KRT23, DDX10, S100A2, EVX1, CBFB, FIBIN, CNNM1, TRAF5, HSPA8, TACSTD2, RPRM, TENM4, PLPP4, ABCA12, B4GALNT4, SLIT1, ACTR3B, CXCL11, ZNF695, CAV2, TM4SF18, SCARB1, OR51E1, GMPS, CCDC27, CECR2, APOL1, NEK2, RASSF10, STX1B, CYSRT1, ALDH4A1, POMGNT2, POMP, NXF3, SLC22A15, PRKDC, MATN3, ARHGAP6, COL18A1, SPMIP1, IQANK1, YAP1, E2F5, KPNA2, TM4SF4, QRFPR, ADORA1, FAIM2, DRD2, SMOX, DBF4, CFAP74, PLEKHB1, ALDOB, ZIC2, NPM3, RAET1E, SHMT2, TSPEAR, KLF7, ITGAX, GUCY1A1, XPO5, MMP10, SOX4, SFTA2, SALL4, NXT2, ZNF891, UBA6, KLRG2, ATP6V1B1, SCARF2, LINGO2, KRT7, KCNH8, RUBCNL, EIF2S2, IFI44L, CD8B2, KCNJ8, SLC1A2, LOC112268260, PKHD1, LIMK1, ART3, ADAMTS12, VWCE, FREM2, BAMBI, OXTR, BBOX1, WFDC3, SIM2, TPBGL, AMIGO2, WDHD1, UBE2C, CHEK1, CITED4, GCLM, POSTN, FAM131B, CCDC148, ITGAD, H2BC6, CCT4, HKDC1, LRRC8E, CDCA4, MYADML2, CIP2A, TIMM8A, PGM2L1, HSD3B7, PCSK9, PLA1A, CD82, AHCY, GGCT, CDH7, C10orf90, SSX2IP, SLCO1B3-SLCO1B7, PTPRU, ERICH6, ECM1, C9orf50, DSPP, CEL, COL25A1, DNAJC5B, CXCL16, A2ML1, TNFRSF8, CAPN6, S100Z, VAX2, ESCO2, DUSP6, POC1B, SPIRE1, MSMO1, CYP2B6, MPP4, CDK1, MYH13, CRIPTO3, DMC1, S100P, SLC4A8, TMEM132A, NQO1, TREM2, ADAM12, VPS37D, SLC44A5, DIAPH3, CLIC3, TTC7B, TMEM123, ZNF469, ZNF541, SNRPB, CKS1B, HECW1, HSF2BP, MCM2, SMKR1, OR4F16, TREM1, ENC1, GRIP2, PDGFRB, KRT40, GLT1D1, AFAP1L1, MINDY4, STAG3, COL6A3, GSDMA, HEY2, FOXD1, CCNB1, ITGA11, DSN1, H4C13, CCDC74A, PTCHD4, OAS2, KRT6C, SLC7A2, DACH1, CENPW, MYO18B, TMEM200C, LYPD3, PRKCG, SLC28A3, ELFN2, PLIN2, LCN2, DUOXA2, NPHS2, F12, EMD, DRC11, USP18, ANXA3, TMEM233, APLF, PPP2R3B, CD109, GTF2IRD1, ACKR4, IL1RAP, MTBP, CLDN16, LACTB2, CCDC150, PRPS1, IER3, MORF4L2, MRPL17, PLEK2, DYNLT2, GOLGA6L25, OAS3, BEGAIN, EDARADD, CXCL6, NMI, MYLK3, POU6F2, TLX1, KIF4B, CIMIP5, FABP6, IFI6, LY6G5C, CFAP77, TSEN15, FGD1, PLCB1, SULT1E1, CCL24, FGF14, LAMP2, HCAR2, ATAD2, WIPF3, PACSIN3, ARMC10, SOX8, SULT1C3, FNDC10, IL1A, S100G, PUS1, C5orf34, CACNA2D4, KCNH3, CATSPER1, GALNT9, ATP11A, OR10A5, CYP4X1, COL1A2, FSCN1, PSORS1C1, PABIR2, CCDC74B, ZNF280A, OLA1, IL20RA, ATG9B, CDC45, SCN1A, LCN15, FBXO43, ADRA1A, CYP24A1, SPINT4, KCTD14, UHRF1, ODC1, CENPU, CACNG8, ITGBL1, LRRC2, TGIF2, GPR179, PABPC1L, AMDHD1, DKK1, ITGA2, UBTD1, PCDHGA1, LY6G6C, CBS, KRT80, ELOVL2, CALHM5, OVGP1, MME, DDX11, DSG4, ACSL1, HSP90AB1, S100A16, LRRC15, U2SURP, IQGAP3, NOTCH3, CKS2, EDNRA, FXYD5, CCT3, DRAXIN, NTSR1, HMMR, OMD, ADGRF1, MCM4, FADS1, NRCAM, BMAL2, RLBP1, F2R, PMAIP1, SORD, CLRN1, GLYATL1, GABRA4, LDLRAD3, OLFML2B, DYNLT3, NOS3, TLCD3A, CST2, CUL4B, ZNF133, PALS2, GUCY2D, CAPRIN2, TBATA, MORN3, SPZ1, PLAUR, AIRE, CTPS1, JPH1, VTCN1, DAB1, PLA2G4D, ODAD1, FCAR, MRGBP, SLC22A11, CPT1C, NAT8, GCSH, CDH11, SOX30, GPRC5D, CDCA7, UCN, KIAA1549L, HS3ST2, IRX2, SSB, SLC6A12, SMCO2, PROC, LRRC20, GLRX3, PLXNB3, SFRP4, PCDHB12, ZBED2, KYNU, C2orf15, CKMT2, FMO1, LRRC73, SLC12A2, AGMO, GPR143, ZNF385B, FANCI, AVPR1A, ALCAM, TMEM14A, SYN3, RNF183, SERPINE2, CD300E, DLEU7, SLC7A11, TMEM265, WNK3, ZNF532, UCN2, VBP1, MET, CXCL5, SSBP1, ENTHD1, TMPRSS11D, MCM8, KIF26B, VSIG1, MMP12, CMSS1, C2CD4A, LARP6, ADAMTS16, LOC107987171, ETDB, SLC25A18, GINS1, FMO2, CCT6A, FN1, CFAP43, OR2D3, STRAP, BIRC5, FRMD5, UTP14A, CYP4F3, IL23A, CXCL17, LRP2, IFITM3, LAMB3, KIF4A, AURKA, SELENOI, RGS16, TAF1D, TMEM179, HROB, CFAP69, LRIT3, HOXC9, NAMPT, C4orf46, STC2, SERPINA6, DNAH10, PFDN2, WNT3, CD80, RMI2, KIF18A, SPOCK1, HTRA3, CITED1, ATP4A, POLR1B, IL36R, MTUS2, GHRHR, MSL3B, GJB5, SPINDOC, FBXO15, FJX1, ASPHD1, KRT5, ARNT2, ADAMTS4, MCTS1, AQP9, SGO2, ASPM, KLHL14, FUNDC1, SKA3, C1QTNF8, KIF3A, SPNS2, SUV39H2, FOXD4L5, FRMD7, IGF2BP1, CFAP57, SLC11A2, SMIM10L2A, MID1IP1, KRT36, LHFPL7, WASF1, UTS2, CXCR2, ZNF391, LCT, TAS2R38, LAMB4, PMCH, LZTS3, PLEKHD1, CXCL10, CDKN2A, GP5, STRA6, SLC9A7, AMER1, GRHL3, ZNF367, NTMT1, ESRRG, POLR3F, LEKR1, EEF1AKMT4-ECE2, TCTN1, NKAIN4, OTOG, ARID3C, F3, PTPRQ, SAXO5, TWIST1, COL9A3, RHCG, PLXNA1, WNT7B, HOPX, COL27A1, KLK6, RHEBL1, CFAP46, GOLGA8S, PGK1, EEF1E1, MORC4, RFC3, CSE1L, ANKRD13B, ZNF365, PSD2, RFPL1, SERPINA1, CCL2, TSACC, PGGHG, GPR180, LYZ, RBP1, GSTP1, LRRC58, LMTK1, ELAVL2, TDRD9, ABCG5, NUP37, F7, DDIT4, DDIT4L, ASDURF, NRN1, TMEM178B, SPATA17, ARMC3, TMEM163, NABP1, ERO1A, PKMYT1, ESM1, MROH5, VEGFA, ANXA8, SPACA3, CRYZ, PCDHB8, WDR35, EGFL6, FANCB, JAG2, OR2A2, CROCC2, CLDN14, WWC2, EEPD1, PLCB4, WNT2, IFT22, C4orf50, TMEM74B, ONECUT1, GCKR, PABPC3, GLB1L3, NADK2, SP6, LRRC34, HECW2, PRDX1, LGALS12, RCN1, RNF43, FGF18, GTPBP10, DCLK3, LGR6, DMP1, CCNF, GAD1, COL22A1, OR52N2, OGDHL, SPTBN5, HELLS, ORC1, DEK, LRP11, LY6G6F, CDH3, WT1, BACE2, UBE2S, C12orf75, SPIN4, PROSER1, ULBP3, SLC22A9, RAB36, CHST4, KLK11, KLK12, MMP11, TXNRD3, PERP, LOC112268067, GINS3, ICAM5, SLC43A3, CYP51A1, SLCO1A2, TOP1MT, NEDD4, GRM4, TAF1A, PPP1R3G, OCA2, PLS3, MYC, PCDHGB3, KIF20B, RASGEF1A, KRT17, NKX3-1, IGFL4, TCFL5, YWHAG, GSG1L, CTPS2, AKR1C4, COL3A1, H3C13, APOO, LRTM3, ANKFN1, CDK4, AK8, GPR4, FAM241A, PLPPR1, TMEM151A, NRG3, BEST3, STRIP2, GATA4, DDX21, CHI3L1, RHOD, STK3, BMPR1B, LMTK3, XRCC2, NUDT1, RAB31, PSMD14, ANKLE1, CBLIF, SPACA5, RGS4, ZNF697, ZNF117, NAA15, IFT56, OTOF, MYH16, TRPV4, PRELID3A, MFAP3L, CFAP61, XKR5, SLC7A5, KLK13, TSPAN10, DUSP15, PNPLA1, DBH, NPFFR1, AK4, DNAJC15, KLHDC8A, SMTNL2, NUAK1, TMEM17, MAPK15, MSLN, RHEB, MLF1, CCDC198, ZDHHC20, ENOPH1, BCL6B, MYO16, EEF1AKMT4, PRRG1, OPCML, ALOX5, NOTUM, F10, MKX, LIF, TMEM97, RBPJL, WDR75, POLQ, PLIN5, POLR3K, PGF, CHSY3, PABIR3, RPL22L1, RAB22A, PCDHB14, BRCA2, RIPPLY3, CACNG4, FSTL3, RNF24, SLC6A14, ANO6, CCL7, C6orf141, EPGN, SGIP1, GSAP, SLC35E4, PRR11, CCND1, CNTNAP5, PRSS55, MLC1, ODAD4, DCBLD2, MCM7, MLXIPL, TNNI2, GRPEL2, SYT8, OR1L8, AMOTL2, INS-IGF2, C16orf46, RPF2, OR1J2, ALOX5AP, EVPLL, CSMD2, PALD1, SYNPO2L, MCM6, SHISA2, TGFBI, MCFD2, DDN, UCHL3, KLHL38, CYP4A22, SKIDA1, MYT1, GAS1, TP63, PNPLA3, SYT14, CABP4, NMD3, DKK2, FOXC1, DPEP1, BMP7, PHLDA2, C3orf22, NAA11, NECTIN4, AR, RACGAP1, CREG2, FRMPD2, ADAMTS14, YAE1, TCP11, SLC22A14, RUVBL1, ATP8B3, OTOA, KCNK9, OLFM4, RANBP1, BRCA1, KIFC3, NPSR1, UPP2, SLC35F4, KRT6A, CCNP, WNT11, ACOT9, IL17RD, DIO2, FKBP10, UGGT2, HSPH1, POLA1, PNO1, SQLE, PPP4R4, ANK1, DNAAF11, CETP, RTN4RL2, CFAP97, TMPRSS13, PDX1, SLC2A14, RASSF9, S1PR3, COLEC11, STC1, CRIPTO, MCEMP1, MAGEB17, TMEM92, MCIDAS, SCD, MYRF, FPR1, SH2D5, MEIKIN, SYNPR, GJB6, FAM227A, PTHLH, DEFB1, C8orf74, SRXN1, LTBP2, EIF3B, SLC6A20, SOX11, SUV39H1, PDE10A, KRT81, ADGRF5, LHFPL3, ADARB2, MYH4, WFDC13, CCL18, RAET1G, NANP, H2BC10, SMLR1, SPTSSB, APLN, PRDM16, EPHA2, SSC4D, SLC25A32, CYP3A7, PARVB, PANX2, RAET1L, GPR176, MND1, RBL1, PLAU, SULF1, CDC25B, XKR7, COL9A1, SLC30A2, CCT2, CDCA5, CDKN3, FOXO6, CD200R1L, HOXC4, ZNF883, TP53RK, TMEM150C, TGFB2, ADRA1B, LOXL1, HOXC6, MSX2, TTC9, PTGS2, PLEKHN1, ALDH3B2, KCNQ2, ZNF503, CXCL1, ADAMTS18, CFAP157, RPP40, FNDC4, NUF2, CYP3A7-CYP3A51P, LMCD1, ERVMER34-1, KCNQ3, CLTRN, SLC29A1, CCDC86, SLCO1B3, NKRF, KLK8, TNFRSF10B, TSPOAP1, GOLT1A, HEYL, RBBP7, P4HA1, WFDC10B, ACTC1, COL20A1, EPHX4, ETNK2, CCDC190, TTLL9, MARCO, TPD52L1, CLDN1, FSHR, TNFSF9, FGF19, GOLGA7B, CFAP251, GNA15, MAD2L1, SRM, SFXN3, SHBG, FOXQ1, ENOX2, TNFRSF10C, FAM131C, PLA2G2F, GRB14, FBP2, TNNT1, LOC102724428, FAM89A, CD1B, KYAT1, XPO4, GPN3, PARPBP, PIPOX, DARS1, SPOCD1, MTHFD1, ULBP1, DNAH14, LAMC2, CRTAC1, DGAT2, RLIG1, RLIM, ARHGAP40, CELSR1, SLC4A11, CYP4Z1, THSD7B, DMBX1, PTRH1, LDLRAD1, AP3M2, GRHL1, HILPDA, THY1, H2BC26, LPO, PUS7, ACRV1, DNAAF4, PPP2R2C, HJURP, MYEOV, MSR1, CDK2, FEN1, NSDHL, PKM, PTPN13, MRO, CEACAM6, MOSPD1, PLGLB2, PCDHGB2, PDIA2, CCDC187, CCL17, KRT78, TNFRSF6B, C3orf80, FLT1, CYP39A1, JCAD, NRIP3, PRODH, KRT18, EDA2R, HSPD1, SLC24A2, POGLUT2, SMPX, MOV10L1, PROX1, BIRC7, LPL, BCL9L, CDH4, SNCAIP, FOLR1, FHAD1, KCNMB2, ATAD3C, LARGE2, OXGR1, TMEM255B, BEAN1, MCMDC2, DMRTA2, SIK1, RPL39, GLRB, MSX1, ZSCAN4, BRIX1, PNMA2, RPL35A, VKORC1L1, EFCAB12, PNCK, AXDND1, DSCAM, ENO2, CSTB, NPTX2, OR10A2, LY6E, CACYBP, ACE2, PALM3, RUMY2, MEIOC, STAC, NPC1L1, MCM10, PTPN12, LRRC9, EGR2, KLHL30, CENPN, DLGAP5, GPR156, SSTR5, FOLH1, ABLIM3, PROZ, PORCN, ASPN, DGCR6, IL33, CHPF, IL31RA, CHST1, RARG, MAJIN, TM4SF19, C12orf56, ZNF669, GRK1, SLC26A9, RRM2, OPRM1, MMP13, CCNE1, PATE3, MTHFD1L, DTL, EEF1AKMT1, UPB1, ZNF280B, DLX6, IRAK1, SRD5A1, PCYT1B, TMTC4, CMKLR2, IP6K3, ALPP, REG1A, OTC, SLC27A5, KNL1, SPDYC, DUSP4, KCTD19, CCDC169, ZIC4, ACSL4, DKC1, FMNL2, KLHL4, DTD1, UGT2B7, FEZF1, EVPL, ZBTB18, C10orf67, ROBO1, ARC, RPL39L, RPL26L1, RAD51AP1, DCAF13, RPL36A, HAGHL, CCDC3, MATCAP2, GABRD, RSPH14, NNMT, ZFHX4, PF4, FCGR3A, BRIP1, SARDH, NXF2B, RLN1, BOP1, CDCA3, SLC6A6, PHACTR3, ZNF404, FAM222A, MEGF6, CBX2, PDE1B, GTSE1, GZMB, CYP19A1, NOP58, SKIL, TRMT10C, TYRO3, ERRFI1, ISLR2, FUOM, ST8SIA5, ZNF121, PRR36, HTR1D, LRP8, SLC6A17, GNL3L, CAMSAP2, COL4A1, CST1, RYR2, RRP12, SLC7A9, NOP56, GALNT14, CPZ, VWA3A, RBM11, MOSPD2, SLC2A12, PIGA, RRP15, LYPLAL1, FGF1, SERPINH1, CEP72, TNS4, SLCO4A1, KLK7, SLC22A3, TREML1, HYDIN, SPON2, APLP1, FFAR2, DAW1, TRIM29, KCNH4, PRAME, LPCAT2, QPCT, OSBPL8, POLR3G, CCDC192, CBX3, FCGR3B, GRPR, LPA, C2, KLK10, IBSP, CIB4, CXCL3, GCM1, SLC25A21, ACTL8, ERICH2, FAM53A, CNTN6, ERFE, FAM3B, RAD54B, ZNRF3, PFKFB1, PRSS22, CLEC5A, CELSR3, MMP14, ZNF511, CHRNB4, PFDN4, CLCN1, TIMELESS, FBXO5, ELOVL5, PATE4, SKP2, XRN2, MELTF, STX2, DCSTAMP, BUB1, NFE2L3, PTTG1, DSG3, ZNF239, TRIM72, DNAH5, PDZD7, TUBB3, RANGAP1, ADAM32, PAK1IP1, PCED1B, CALN1, RGCC, MFRP, GREB1, HSPA4L, ECM2, MALRD1, PLA2G4E, SPNS3, NANOS3, TMPRSS3, BBS10, ZAN, CLEC1B, S100A9, SOCS3, CTHRC1, LRRC10B, NMU, TTYH3, FMO3, ZNF593, GSTA2, SLC38A3, ASCL2, EIF1AX, MYLK2, ATR, SPATA33, ABTB3, THPO, EYA1, CALCRL, RNF128, UMODL1, ATP2B2, KCTD16, NT5DC4, CDR2L, GDF15, PMFBP1, CENPQ, POU5F1B, SPARC, PA2G4, DHCR7, CIART, RFX4, CCDC170, FGF23, IMMP2L, RPH3A, ABCE1, KCNV2, ERBB4, C9orf153
